Gene lists read by software from the paper's tables and supplementary files (Rummagene). Names were converted to human gene symbols, whatever the organism studied; row order is not kept.

Genes (976): ANKRD13D, NRG1, PTPRF, EFNA4, ATG9A, TAX1BP3, CA9, USP47, DNAJB5, TCEAL1, NOXA1, PFKFB2, TSPYL2, MSH5, VSIG8, HSD17B8, PER1, PRR5-ARHGAP8, SLC3A2, FHDC1, CABP1, CCS, ANGPTL6, MMP17, AKIRIN2, SLC9B2, RSPH14, OAF, CNTFR, TCEAL5, SYP, USP43, PACSIN3, OSBPL5, PLEKHH3, CPT1C, TGIF1, ZNF20, WBP2, TLX1, TELO2, PRTFDC1, LZTS3, AXL, NKTR, EFNA3, NME5, TSC22D4, KLHDC8B, FAM3A, PER3, TMEM219, EIF1B, SGSH, CFAP410, TTC4, POU3F2, GOLGA7B, METTL25B, TNFRSF18, ZNF662, SEMA4A, LPL, JMJD7-PLA2G4B, MNS1, TMEM63C, ATP1B2, ZNF419, DECR1, NYAP1, HBB, SAPCD1, FXYD6, CFAP119, WDR90, CCDC74A, CPE, SAMD14, TMEM218, KCND1, APBB1, CBX4, GNAZ, TTC17, DOK7, NPIPB5, C1QA, TSPAN4, CBY1, KCTD6, NKD2, COX19, DCXR, ANO8, MAFK, SLC6A8, KIF26A, SIGIRR, RTL8A, SLC4A5, ARL2, STARD10, DTX3, NRBP2, LRP5, MSANTD2, CETN3, REEP2, PDGFA, BAHD1, CDK2AP1, CST3, ZNF763, IFT27, BIN1, CEBPG, CLK1, ZNF583, ELL3, CELSR3, SYNGR2, RAB11FIP5, UCKL1, PLPP3, COL9A1, ST8SIA3, ARMH4, RGS22, TMEM59L, PLCB3, FBXL8, MST1, TRPV1, FJX1, THBS3, PEX39, TUBG2, NRG2, PEA15, TYROBP, POLI, ZNF506, NKAIN4, MUTYH, SIPA1, DPYSL4, RAB12, MAN2C1, UPF3A, RSAD1, EFS, CC2D1A, RGS1, NECAB3, LRATD2, S100B, GABRD, PPP1R9B, ENOPH1, ZSCAN1, HEPACAM, GADD45B, CAMSAP3, LUC7L3, SLC25A28, RENBP, SH2D5, RHOF, BRSK1, CARS2, RRAD, SCRIB, CFAP43, CD81, CEP95, BOK, CDKN1B, PLEKHA7, CRIP2, ODAD3, WIF1, SCN8A, NPIPA7, GSE1, CETN2, GPSM3, CFAP69, SH2B1, CLEC3B, ZNF385C, STK11IP, NUDT22, NADSYN1, SOX8, ATAT1, SMPD2, GLB1L, CRLS1, TMEM120A, METRNL, CFAP100, RTN1, RRAGB, TREX1, FASTKD1, CUL9, MPC1, HMGN3, SAXO6, PYCR1, DVL1, TNNI3, ANKRD65, EXD3, RNPEPL1, BMPR1B, RTL8C, FAM131A, IDUA, SPEM1, RGL2, RABAC1, BEX1, ITPR2, IQCN, INSYN1, PAN3, TCERG1L, VAMP2, SSBP4, JAG2, TP53I13, CEND1, RIBC1, DOK4, SCNN1D, ULK3, CCDC61, EZH1, ZXDC, EPOR, B4GALT2, ADM, FGF11, KIZ, SPEF1, ZNF649, CFAP36, LMBR1L, LMO1, UNC13D, TMEM128, FTL, SCOC, CCDC88B, RAB5C, NUDT14, PPP1R12C, FAM228A, ELMOD3, PIK3R2, PGRMC2, ACCS, GSTA4, GSTM1, CLIP3, LRP1, IP6K2, PIM3, SLC27A1, ZNF32, VASN, ARMC2, MIB2, MYO15B, CBX8, ACSF2, IFI30, RUNDC3A, LTO1, PHLDA3, CFAP90, ACD, MORN5, COG4, KAT8, SPICE1, ZNF251, TREX2, CORO1A, SALL3, UPF3B, E4F1, CIPC, OFD1, FCSK, SAP30, ASPNAT, BLID, CHST1, CD63, GRIA2, SOCS3, PLXNA3, UNC5A, BEND5, HNRNPUL2, COMP, POU6F1, PLIN2, HAUS7, PSAP, PGP, LIX1, RHOT2, CALY, SHC2, SEMA6C, PLA2G6, FAM135A, FAM47E-STBD1, MMP23B, TMEM145, NEU4, PLTP, GSTM2, CLDN10, ARHGAP8, FXYD6-FXYD2, LRRC45, GPC1, PGAP2, PNPO, DUSP1, TEKT2, MAP4K2, INS-IGF2, FBXO44, EMD, EVL, DLG5, PRR5, ZHX1, CIRBP, CPSF1, PPP2R3B, DRICH1, TRIM73, ENKD1, WASHC3, ROBO3, PCCA, MAGEH1, ELMO2, PLEKHO2, APOO, TMUB2, MAPKAPK3, MESP1, PFKL, PLA2G4C, MFAP4, CAMK2N1, FAHD2B, BEX4, PPDPF, COQ8B, ZIC2, ZNF185, DPP7, SEC11C, CFAP44, RBM6, POMGNT1, ASPRV1, JMJD7, UPK3B, CEP126, ARHGAP4, ALAS1, AMOTL2, TMEM255B, PPP1R16A, TTC16, GNG3, MID1IP1, RHPN1, HSBP1L1, CLHC1, B4GALNT4, SLIT2, LYN, C14orf132, P4HTM, UVSSA, ADGRB1, HDAC10, PLCD1, ZFP90, METTL26, MXD4, PTPA, CPNE4, SPATA17, MAP4, CCDC191, FCER1G, GGT5, CNGA3, HMX1, BLVRB, NFATC4, CCDC57, MBD6, ATP1A2, SLC27A3, FADS3, JUN, JUNB, GALNT16, FOXG1, C2CD4C, RHBDL1, HES3, ARHGAP19, NUMBL, PRRG1, DGAT1, KATNB1, RGN, PCSK4, TSPAN7, CCDC85B, SCG3, MORN2, WDR6, LRRC46, ANKZF1, DRC3, TMEM102, RFLNB, CROT, INAFM2, SCARB1, BRICD5, HEPN1, CHRDL2, ZBTB48, MORN4, ADCK5, OSCP1, CFAP45, CEBPA, NEK3, GRIPAP1, CCDC74B, ABHD14B, FBXL16, SLC25A29, ZNF500, MCRIP2, NUPR1, DACT1, DAW1, NAV2, RTL5, CORO6, PRR14, GAREM2, C1QB, ABAT, CEP162, NHLRC4, STOM, ADAM15, NLGN2, CFAP20, ABTB2, NUDT17, PLXNB3, GAA, ATP13A4, ZNF273, ZMAT5, DNAJB13, BSCL2, SERPINB6, GET1, ACSF3, STAT5A, ABCB6, ZNF773, KIF21B, ADGRV1, CALB1, BEX2, AARSD1, PIGQ, WHRN, FDXR, FOXH1, SLC47A1, POU2F1, CRABP2, PI4K2A, ZCWPW1, HOGA1, LMTK1, DZIP1, INTS6L, C16orf95, SPINDOC, C8orf34, ADSS1, EMX2, FGFBP2, ZNF276, DISP3, DNAAF3, VPS11, NPIPB4, DNAJB2, FAM219B, C8orf76, MYO5C, TSNAXIP1, ID2, MAP1A, SNN, DNAH9, CLBA1, ASIC1, TBCK, DCN, CERS5, NENF, FAM25A, KMT5C, PIK3IP1, DUSP3, EML3, ZFTRAF1, TTYH2, NACAD, AKTIP, INTS1, SRRM2, GNPTG, WNK2, TCEA3, EML2, CFAP52, PPP1R14B, C1QL1, PLA2G4B, MAMDC4, EPHX2, SPACDR, CDK5RAP3, TCTN2, IZUMO4, SRSF5, REC8, MAN1C1, MAPK3, PIDD1, MYL5, PTGDS, PMVK, PIANP, SETD2, ACKR2, GRM3, MYOM2, MAPK12, ERBB2, CDKN2A, PPIL3, GALNT11, DRC2, CFAP46, RELA, TMEM8B, FXYD2, TMEM121, RING1, UBXN11, TTLL10, TRAK1, PHF1, SLC12A9, HLA-DQB1, PNPLA2, LGALS1, CHRNB1, CKB, NICN1, CRLF1, CFAP47, KAT2A, PTP4A3, MAP1LC3A, DDX59, ASNS, EEF1A2, JAG1, RNF149, COL11A2, DDX3Y, CERS1, EGR1, CSAD, TYMP, GSTM4, FAM216A, ARSA, SLC19A1, PPP2R5B, PRKCG, USP24, ATRIP, FKBP2, ZNF302, POLR3GL, INAFM1, HDC, AMZ2, SLC2A8, TSPAN15, SAPCD2, NINJ1, CD72, ATG16L2, CFAP206, SEMA4D, MDM2, TTC32, C8orf44-SGK3, LIPE, PITRM1, TSPOAP1, GPR37L1, SNX15, CIMIP2B, SPEG, TM7SF2, EPHA10, CFAP73, PSAT1, JUND, FBRS, FAM229B, CFAP65, PAXBP1, VPS51, THRA, PIEZO1, SLC25A4, GRB14, DHX58, RPS6KL1, NPTX1, MZF1, SCX, MKNK2, UBD, RAB26, CDK10, ARMH1, NAPB, UNC119, NRARP, XAB2, DRC9, OSGEP, DISP2, HES4, ASPSCR1, CACHD1, SCO2, MLLT1, SRI, KIFC2, APOE, MFSD8, ATP6V0E2, ROGDI, LRTOMT, TUB, STRC, LAMA5, NPDC1, ATOSB, GPR137, ZFYVE21, CIMIP5, BBOX1, VEGFB, NR2E1, GPX4, TMEM234, RTN4R, ERMARD, GP1BB, OTOF, TMEM158, CBFA2T3, CDC42EP4, CFAP221, GRAMD2B, NXF1, HES5, ZNF91, CACNA1G, PHKG1, ATP6V1C2, EIF2AK4, FNDC11, SGCE, RSRP1, SLC26A11, FAAP100, MUC20, RBM38, C2orf92, EEF1AKMT2, LCNL1, DNAJC4, HSPB1, DALRD3, LUC7L, TSNARE1, PACRG, EXOSC7, PLVAP, CAPN10, SPINT2, MAPK15, FLNB, PAXX, BCAM, YJU2B, FAM241B, ARC, TRPT1, MFGE8, ZIC5, TMEM163, ZC2HC1C, CDC16, SHPK, PTN, ATG9B, NPIPA1, NAA10, GLI2, SLC38A5, IFT81, CELF3, IER2, A2M, C1QL4, GABBR1, AMT, SLIT1, GALNT9, SFXN5, ROPN1L, ZNF23, LENG8, STK36, PTHLH, ZNF404, ARMCX4, NMB, INS, ZNF83, PDE4DIP, CRACR2B, DNASE1L2, ICAM2, IL20RA, ZNF177, ESAM, ACBD4, ZNF700, ANKRD9, NPR2, SCAMP5, P2RX5, IDNK, PEBP1, ACYP1, ATP6V0A1, WDR91, LRRC37A3, PRODH, EFCAB12, SRRT, SFXN4, SLC22A17, ZGPAT, LRRC71, OBSL1, PEX16, RHBDD2, TUBGCP6, ANKS3, QTRT1, CISH, RAC3, GAS2L1, SHISA4, PTPRS, RNF112, CFAP91, CASKIN2, GABARAPL2, FAM47E, MIDN, MPPED2, STAB1, RARRES2, CFAP126, RAPGEFL1, ST8SIA1, SLC33A2, CFAP107, SLC46A1, CAPN15, MATCAP1, FOXJ1, PWWP2B, LIME1, RIMKLB, RSPH4A, FAH, ZNF559, TCEAL2, HRAS, CCDC159, AVIL, POU3F3, MT1X, DCTN1, SLC66A1, RNF208, PTGES3L, AP3B2, SCRN2, KCNJ4, TMEM150C, ECHDC2, GDPD3, KLHDC9, PRDM16, HSF4, TVP23C, BDH2, SALL2, LAMB2, ZNF625, BBS5, TTLL4, MYADML2, RIPOR2, CACNA1C, ALS2CL, CREG1, MAPT, VPS28, RIIAD1, TRO, SCG5, BBS2, LAPTM5, SPG7, RIDA, CENATAC, TRIP6, CIMAP1B, CA2, FAM193B, GAS6, TESK1, DCST1, ACAP1, KRABD1, DYRK1B, PRPF3, PGF, MAPK11, ATP8A1, INPP5E, PRDX5, PNMA3, MAP1LC3B, ARHGEF25, NXPH3, CNTNAP1, FEZ1, NRXN1, CX3CL1, PCBP4, PLCG1, CDH24, PPFIA3, APOC1, FBLN5, ZNF335, RBM5, ABTB1, C19orf33, NAT14, GDI1, AKAP14, MROH7, SAT1, GPR35, MANEAL, KLHL41, SERINC4, NOL4L, SLC4A11, EZR, LZTS2, PTGES3L-AARSD1, ADGRG1, PRXL2A, FSTL3, CFAP157, NOTCH4, INTS3, USP34, SOCS2, SLC2A4RG, SPEF2, CXCR4, ARHGAP33, SLC75A1, FREY1, RNASET2, TNFRSF25, CABIN1, MAP2K3, CHKA, KLHL17, ARMH2, RGS11, CDO1, PHPT1, FREM1, RHOB, PHF2, CFAP70, SLC27A5, PPOX, FHIP2B, NAXD, CRHR1, KIF17, MAP3K10, SELENOM, RSPO4, CLCN2, HID1, VSIG2, FLYWCH2, LRRC37B, ZNF608, NPIPA8, COQ10A, COQ3, ADPRS, ZBTB4, AMY2A
Column: 41598_2021_83809_MOESM1_ESM.xlsx-Upregulated_genes-Genes_upregulated_in_the_3D_spheroid_migration_model
Caption: sample preparation and the approaches adopted for NGS are included in the Supplementary Methods **S1**  Supplementary Information 1

Genes (111): SLCO1C1, RPS4Y1, NDUFAF5, GLUD1, SPATA13, C9orf72, KHDRBS3, KIF1B, CSTPP1, DDX17, LYPLAL1, SH3YL1, HNMT, IFT122, ZMYM2, MN1, PFKFB3, CCDC175, MTMR3, FBXW4, PEX1, ZNF589, LRRN2, FHOD3, AKNA, FAM20C, GARNL3, TAPT1, DNAI4, HBA2, CFAP144, ATP11A, TMTC2, ADARB1, VAC14, GATM, SH3BP2, FRMPD2, SEMA6A, ACAD11, PRIMPOL, KIF5A, PTPRN2, EMID1, MTHFD2L, TLE4, GRK5, GALNT18, HIP1, PHACTR1, PHKB, PRNP, ZNF318, ERICH1, ABCC1, GPR135, REPS1, PRSS12, MTSS1, SH3RF3, MVB12B, KAZN, SDCCAG8, SEL1L3, NTRK3, KDM3A, TMEM255A, CTNND2, EPHA4, SLC35E4, NCOA1, MTMR10, IQCK, GABRA3, ARHGEF10, SIRPA, GK5, MANBA, FOCAD, COL11A1, EFCAB6, SMOX, ZNF532, GANC, GRAMD4, ZNF862, AOPEP, ITGB4, NPHP3, BMPER, USP54, DST, SUN1, LRIG1, ITPKC, SLC6A11, DNALI1, AIG1, EVA1C, AHCYL2, VPS13D, ARHGAP12, ANKRD6, ENTREP2, MYEF2, IMMP2L, SLC41A3, C1QC, HLA-DPA1, SPARCL1, ACYP2
Column: 41598_2021_83809_MOESM1_ESM.xlsx-Upregulated_genes-Unnamed_1
Caption: sample preparation and the approaches adopted for NGS are included in the Supplementary Methods **S1**  Supplementary Information 1

Genes (482): CORO2B, INPP5A, ADAM33, ITGA7, MICALL2, PLCD3, GFAP, BGN, HMBOX1, PSD2, ARMC3, FAM167A, ARHGEF33, SERPING1, RSPH1, APCDD1, CHRDL1, PID1, GPR153, NDRG2, ADAMTSL4, ARHGAP21, DYNLRB2, NRXN2, LYST, PLCE1, CCDC136, RPGR, BLTP1, TSPAN33, ANKDD1A, NELFA, MTSS2, CRB2, TBCD, ID4, TDRD3, MLC1, FAM53B, C20orf96, ABCA5, C6orf118, IGF2, VEGFA, C1orf198, PKD1, ARHGEF4, KATNIP, CD74, NCOA6, LPAR4, KIDINS220, D2HGDH, BRD1, VWA3A, GLIS2, RGL3, LRP4, ACAD10, CASKIN1, ALDOC, COLEC12, NFIX, CCDC24, HLA-DRB1, SYNE1, PREX1, ZNF334, CDC14B, NDRG4, CC2D2A, DDAH1, SCARA3, PBXIP1, KIF5C, ARHGEF10L, CFAP96, SLC4A3, L3MBTL1, HSPB8, ELFN1, FBLN2, MAP2, FAM81B, RUSC2, PAX6, NACC2, AKAP13, AKAP9, EFHC1, RBP1, COMT, LITAF, GNAO1, IQGAP2, HSD17B14, MAP1B, NFATC1, EFHD1, TTYH1, TP73, RASD1, TAFA5, FAXDC2, CSGALNACT1, PLD2, NR4A1, SEZ6L, DNAAF9, MAPK8IP1, SCML1, AMY2B, ZFTA, ZDHHC8, KIF7, COL9A3, FBXO2, FGFRL1, SEMA5B, NOTUM, KIF21A, GPRC5B, SPAG17, MSI1, MAP6, N4BP2L1, ZFP36, WDR19, SLC1A3, TMT1A, SPOCK2, CASZ1, CADM4, PITPNC1, SOX2, WFS1, ICA1L, PHF11, PON2, WSB1, FLRT2, SPMIP6, HS6ST1, NEK5, VPS13C, C2orf72, ZNF710, MAPRE3, STRIP2, RAP1GAP, FAIM2, RASSF4, LMF1, CAMK2B, ARHGEF17, BRSK2, TRIM9, TUBGCP3, CELSR2, KNDC1, KLHL25, ALMS1, ATAD3C, SLC18B1, CRYM, TMEM132A, NSMF, ZSCAN18, ADCYAP1R1, CERK, PCP4L1, NFAT5, SCD5, BCL6, TACC2, PBX4, MTURN, ENO2, MAPK10, PHYHIPL, WNT7B, HDAC4, ACOT7, USP40, TCTN1, CROCC, PDZD4, AEBP1, SALL1, ARAP1, ADIRF, CUEDC1, DTNA, DKK3, CRYAB, GPX3, MICAL3, LMX1B, LMO3, YPEL3, CA11, PLEKHB1, ADAP1, FANK1, FRZB, TRAPPC12, SNTA1, AIF1L, SLC6A1, ZNF423, PROM1, CYFIP2, DDB2, MERTK, RUFY3, CACNA2D2, TMEM67, PPIL6, ODAD4, TSPAN7, GALNS, CACNA1I, ALDH2, CLASP2, DRC8, PLEKHG5, VWF, DTX1, C19orf18, LRP2BP, LHX2, PAMR1, COG7, SLC41A1, DNAI1, MSX1, SYNE2, RABL2A, SPAG8, HES6, FAM184A, CDRT4, TRAPPC8, ARRDC4, ST8SIA2, PDE8B, CCDC40, CACNB1, GADD45G, ANKMY1, RPS6KA2, COL18A1, ECEL1, NBAS, KCNQ2, VAV2, LRRC23, SRPK3, MAOB, ZNF19, LTBP3, CTIF, TPPP3, GPSM1, CLYBL, GLDC, USP2, NTN1, FAM228B, DNER, SLC29A4, MYO7A, TMEM132C, ELN, STK33, ZNF521, THOC1, DRC1, INHBB, UGGT2, TVP23C-CDRT4, ANK2, FN3K, DDR1, DDIT4, MLH3, RAB11FIP3, ZSCAN30, NCAM1, HYDIN, ZNF577, CRY2, CCDC88C, A4GALT, RCOR2, DHRS12, PNISR, CSPG5, STON2, LMO2, TTLL9, NES, TMTC4, SIRAL2, SNCAIP, ARVCF, WSCD1, SLC35A1, TMC6, EFHC2, ZMAT1, FOS, SLC12A7, RNPC3, NEK11, MXRA8, ENKUR, TARBP1, BCAN, ABCA2, SYT7, ZBBX, ADAMTSL2, MYO3A, SLC47A2, CYBRD1, ZDHHC1, IQSEC1, HECTD4, METRN, BMP7, INTU, DYNC2I1, FGFR3, PCGF5, TCEAL3, ACTN2, CFAP276, ARNT2, ARAP3, ZBTB18, LFNG, CLXN, ARID3B, TXNIP, EBF4, SCAPER, FMNL2, HDAC6, ZNF337, CDH22, MTM1, ZMIZ1, CEP112, KDM4B, ALDH1L1, DNAH6, ITM2A, ZMYND10, HLA-DRA, GMPR, DNAAF11, SLC44A2, CSPP1, OSBP2, PLXNB2, GRIK5, RBL2, CIMAP3, IFT172, DNAAF1, FHAD1, SORCS2, TDRP, BTG2, DUSP18, IFT88, DOK5, AHI1, ENOSF1, SORBS2, PMP2, CELSR1, L1CAM, NPHP1, ACOT11, ZNF559-ZNF177, RFX2, PCBP3, SLC1A2, RABL2B, DCLK2, MCF2L, SULT1C4, MT3, FAM13A, IFT140, ABCA10, TNK2, CNIH2, NTRK2, IRS2, GEMIN8, CHD5, DENND1A, PTH1R, ZNF638, APC2, CACNA1H, CFAP210, PLCH2, RND2, PPP1R1B, LRRC49, CPNE2, MOK, CAB39L, MAPK4, IQCE, HSPG2, SLC38A3, CLU, SYT11, SGK3, ITPKB, LRRC27, CLDN5, ACSS1, GPM6A, KIF1A, DNAH7, CCND1, FABP7, NOTCH1, CRYL1, PALM, DOCK7, RGS12, RXRA, AQP4, ADAMTS2, AGT, GASK1A, VWA1, LMBRD1, FBXO31, BAIAP2, SEMA4B, DENND6B, BAIAP3, N4BP2L2, PTCH2, GPM6B, TTC21A, DNAI2, TTC12, SCMH1, MXI1, RFX4, IL17D, ZNF487, DYNC2H1, TEKT1, ENTREP1, BTAF1, PTPRZ1, LPCAT1, ZNF133, NOVA1, NCAN, SPTAN1, CMIP, SORBS1, SPAG16, CCDC146, TNS1, AXIN2, PLXNB1, CYP27C1, TSHR, TAOK3, MEGF6
Column: 41598_2021_83809_MOESM1_ESM.xlsx-Upregulated_genes-Unnamed_2; 41598_2021_83809_MOESM1_ESM.xlsx-Upregulated_genes-Unnamed_4
Caption: sample preparation and the approaches adopted for NGS are included in the Supplementary Methods **S1**  Supplementary Information 1

Genes (1463): RNF2, NOL6, C11orf58, PIF1, GCN1, CREB5, MAN1A1, NOL12, RO60, AFAP1, NRP2, PXDC1, ERC1, HOXB3, LEPR, ZNF8, STX3, BLOC1S5, TOPBP1, TXNRD1, FKBP5, TMPPE, PUM3, RALA, TBCC, PLIN3, COPG2, NEK7, SLC38A9, TIGAR, POLR2A, RRP12, MAPK6, ITPRIPL2, ARMCX2, NDFIP2, POC1B-GALNT4, MRC2, EXTL2, IFI27L2, PCDHA11, CHMP7, PDLIM1, HSDL2, RALY, RAD21, HOXD9, E2F6, PTP4A2, JAZF1, BTBD7, HOXB2, CKAP2L, LRRC70, PLXDC1, GOLPH3, CYTH3, WASF2, AMPH, UBE2E3, NCOA4, PRORP, SEPHS1, NUP50, COA1, LMAN1, ZNF3, S1PR2, KIAA2013, ZNF595, PCDHA8, SPPL2A, BSG, DERA, SRPX, ERO1A, RHOJ, SCLY, NMD3, MAPK14, SLC10A3, TFDP2, IPPK, NUDT1, IPO8, CHORDC1, SEL1L, KIF2A, EZHIP, MKRN1, MTIF2, UBE2F, RACGAP1, UBE2L3, IQGAP1, GBP2, PAK2, PIK3R1, PURB, ARSG, KLHDC10, GNS, TSLIG3B, KHDRBS1, BTBD3, EIF2AK2, RCOR1, TENM3, VMP1, HSD17B12, WNT5A, CD55, COG5, ITM2C, PRELID3B, PPIL2, ECM1, PABPC4, GINS4, NME8, VCAN, SLC71A1, UBE2J1, TMEM39A, KATNA1, SPINT1, CDC73, CUL2, TMED7, PGAP4, GNB4, SEC61B, FKBP15, JAK1, NDE1, C19orf12, TRIM44, GIT2, RAB43, BUD23, BAZ1B, LMO4, SHC1, MESD, GJB2, P3H1, ZNF207, CEACAM19, SLC43A3, WFDC2, RAB7A, VPS26A, RC3H2, MICAL2, EIF6, WDFY1, MICALL1, YME1L1, NEK2, KSR1, PGM2, BRCA1, BPNT2, HOXD11, RACK1, IFIH1, HOXC4, SLC7A6, RBMX, PIK3R3, ISY1, NAA15, PPIF, HOXB6, FNDC3B, ATP2A2, GYPC, TRIM56, PAFAH1B1, PNPLA3, ZKSCAN1, MED20, VAMP7, ECE1, ACAP2, PUM2, MIEF1, SNU13, POLR3D, NPLOC4, TSPO, FYTTD1, LIMCH1, UBE2D1, IER5, ANKRD13C, TGM2, ATG101, SYNJ2, GXYLT2, STING1, OPTN, RAP1B, ACSL3, TLR9, OS9, PCDHB5, KIAA0040, PPP4R2, YWHAG, ESPL1, SLAIN2, ATF6, ABCD3, RNF41, FAM220A, PIGK, DLG3, SNX10, ERLIN1, BCL2L13, SH3BP4, TSPAN13, RTCB, PVR, TUBA8, ALS2, MINPP1, DMAC1, OPA1, MRPL54, RNF44, GPATCH2L, RFWD3, PELO, NCAPH, ERGIC1, SMAD5, UBE2E2, TRIOBP, EYA4, RPA1, PCYOX1, DUSP22, NCALD, RNF14, STAT6, ARHGAP18, OSBPL3, LARP1, H4C8, COMMD10, GTF2H3, FOXP1, RPS6KA1, GUCY1A1, NET1, STRN4, PWP2, HOXA10, SMG7, CBLL1, SORT1, HOXA3, ZNF780A, EXT1, TMEM33, KIF20A, COPS2, KCTD20, SULF2, NUP107, MDFIC, BUB1B, HDAC2, CAVIN3, TWF2, AGO3, POC1B, TCF12, BDH1, NXN, ICA1, CRIM1, LARS1, TRIM16, ZNF33B, EMC10, ZNF528, NT5DC1, ARRDC2, BICD2, ZNF496, PHACTR4, KPNA4, STRN3, TRPS1, NCS1, GANAB, OSBPL8, HSPBP1, CERT1, DCPH1, ALG3, CCNT1, ATP2B1, MCM2, PCDHA4, PLK4, UFD1, CNOT9, PMPCB, MX2, TOMM5, UBA2, NR3C1, WASF1, CNOT2, TNS3, HOXB5, PLBD2, LRRC8A, DDX46, HNRNPUL1, MRPL19, PPM1A, MAPKAPK2, RUNX1, MED13, SINHCAF, TMED3, NEMP1, PXN, STARD3NL, MAGEB4, GEMIN4, PRKAR1A, ACADM, CRK, ACTR2, PTGES3, TEDC1, NCAPD2, LPCAT2, CUBN, LTB4R2, PSMF1, PDPR, DNAJC11, BLMH, ERCC6L2, S100A3, TRAPPC6B, APBB2, BLVRA, PERP, CERCAM, PTPRK, PCDHAC2, ASAP1, VPS41, SFXN3, HP1BP3, LYPLA1, PRKCI, DERL1, TXNL4B, ADM5, SLC35B4, KCNE5, PPP1R8, FNDC3A, SEC61A1, RANGAP1, EIF3A, PCCB, SPIN1, ENSA, CDH2, CSNK2A1, MTX2, TNFAIP2, WIZ, ZFP91, MATR3, METTL13, PPARG, GCLC, ATP5PB, TNPO3, SLC25A51, TFPI2, ITPRID2, PDCL, EXOSC2, NSFL1C, SNRPN, EXOC5, YWHAQ, GSDMD, EEF1E1, HMGXB4, PIK3C2A, SCAF1, DNAJA2, PCDHA12, PPP3CA, SNX9, EFTUD2, TGFBR1, SHB, ATP1B1, CNOT8, ATF2, BTBD1, TMOD4, CEMIP2, GFPT1, ETNK1, ALKBH1, TBL1XR1, PRR5L, LRPPRC, COL1A2, RP9, H3-3A, SIGLEC11, TM9SF2, PLPP2, EPDR1, UBE2K, RINT1, HOXD10, TFRC, ELOVL1, SNAPC1, MMP2, SCAMP1, ACVR1, CMTM3, RABL3, ATP11B, GOT1, CTDSPL2, LAMP2, HNRNPC, SPP1, TOR3A, DTD1, UGGT1, RIOX2, USP18, RBBP8, HOXA7, PIP4K2A, SNAPC2, FHL2, RPS10, BAZ2A, PPEF1, ARF3, TBC1D13, NCK2, EHD1, ZNF468, ADAM19, KIRREL1, CTSZ, RFFL, SLC5A6, SHCBP1, TRIP12, PTPN1, MTCH2, FEN1, VCP, SOAT1, TCF19, PLOD2, TDP2, SND1, MYH9, NUCB1, FNTB, CARD16, PTPRG, MYO1B, KDM5B, TIMELESS, ERF, PIGT, PALM2AKAP2, CD99, PIMREG, CHN2, PIGN, R3HDM4, TOMM70, CELF1, F2R, NECAP2, KPNA1, SH3BP5L, TSPAN14, PUS7, SIGLEC15, TGFB1I1, EIF3B, NFKBIA, RBM23, PLS1, NDUFA8, DHX33, RASSF3, PPP1CC, HOXC9, CD33, SNX1, USP28, OR2AE1, SSR3, ARHGAP26, HDHD5, ELK1, EIF2B3, CDC5L, IPO11, ACSL4, TAF5L, UST, EXO1, EEPD1, CHD4, LTBR, SLC12A8, MBNL1, SSX2IP, SLC25A3, SLC35B2, PPHLN1, ITGA11, LPP, SLMAP, FADS2, FOSL2, EIF4EBP2, CCL2, ATF1, CYGB, APOBEC3D, CHST11, CAVIN4, PDS5A, IDS, PKP4, RNF19A, IMMT, LANCL2, BMAL1, CDC45, TSNAX, COL21A1, TIMM10B, ABCE1, BYSL, ATE1, IL17RD, PARP8, CDH11, TNIP1, ANGPT1, YIPF4, DUSP4, ATP13A3, SMARCC1, EXOC2, ABCF2, SUMO2, RNF8, PTK2, GSPT1, EEF1A1, CMKLR1, EPSTI1, CPVL, BMF, TENT5A, LAMC1, FAM120A, PCDHA7, ATL2, ZFYVE19, USP8, CDCA5, PCDHA10, AURKB, HOXA6, CHML, DCAF12, CHSY1, CCNJL, CALD1, TBC1D15, MSRB1, NFKB1, HIF1A, UGP2, ZNF780B, CAPRIN1, FKBP7, SPRED1, WDR33, TUBA1C, MSMP, DCTN5, CIP2A, PARVG, AFF4, PARP4, FAM168B, RAB3GAP2, CYTL1, FNBP1L, ELK3, EDEM3, YARS1, CCN2, FH, RFT1, HMGN4, METAP1, SLC25A21, TLK1, ASB8, RAD51, FAR1, HYCC1, TMEM263, HOXB4, GALNT14, ZC3H15, HTATIP2, LEPROT, PEX26, PTBP1, EEF1AKMT3, MICOS10, IFNAR1, MTDH, ANGPTL2, BFAR, CHUK, CNPY3, BLZF1, RDX, FXN, HOXC10, MAPK9, TCAF1, CSMD1, DYNC1LI1, HPRT1, PODXL, COL5A2, TRUB2, GALNT1, PLSCR1, RFK, MAPKAP1, ICAM1, MBOAT7, PLAUR, IL32, LASP1, TBC1D23, DMAC2, MYH10, TTLL12, PRMT6, KCNJ15, HDAC7, BBX, ADD3, ADIPOR1, NOB1, HERC5, LSAMP, NSF, RAI14, LRRC8C, MYO10, GOSR2, NBPF1, PLXNA1, PDLIM3, STIP1, GSTM3, CD82, CSNK1G1, NRN1, SLC37A3, RPS4X, ASRGL1, IL1RAP, GLT8D2, RSKR, ABI1, TLN1, LSM10, PHACTR2, QTRT2, DPH2, TAX1BP1, ANKRD44, RGS3, ZNF664, TRIP11, TCEA1, CLUH, CCDC86, ARL5A, GALNT10, EVA1A, PNP, ST13, TSKU, LOXL1, NEU1, PRIM2, TOR1AIP1, REP15, LMBR1, RPL10A, MSH2, CLP1, CGGBP1, MYOF, DLG1, HIVEP3, CFI, ROR1, EHD2, TAB2, SENP5, EGFR, DNAJB4, ITGAV, BTN3A2, AHCY, WDR77, VPS35, NPTX2, COL2A1, INTS13, HMSD, GJA9, G2E3, CDC42EP2, UBR3, APOBEC3C, DDOST, CEP85, STX6, ZNF343, SPARC, TRIM27, DYRK2, UTRN, ZDHHC20, TNPO1, LMO7, EIF4G3, NUCLEOLIN, HLA-C, GSR, GFPT2, DNHD1, NOM1, APLP2, AHR, NSD2, LDHB, ZNF544, PDE4B, CAGE1, MYDGF, THAP2, JOSD1, SULF1, LARP4, NDUFS5, TDO2, GATAD2A, KDM5A, FRMD4B, PBX1, PTPN3, NIT2, PTTG1IP, PHC2, NOP9, NEO1, ADIPOR2, DDR2, TNFSF10, CNTF, DHX16, CAMSAP2, GSK3B, OPN3, GLG1, SRGAP2B, KNL1, LYSET, STC1, EXTL3, C5orf24, GNAS, SFMBT1, APOBEC3G, KIF3C, DHX37, WASHC4, OXCT1, UCP2, COL5A3, NEK6, CDC25B, SYT17, EPB41L2, SIPA1L2, VPS33A, TRMT13, KLF6, PARP12, MYD88, GDE1, COL4A1, SLC25A23, WDHD1, COL7A1, UBE2D3, LGALS8, TOMM22, RUNX3, IP6K1, HOXA9, NETO2, RBM27, NEDD4L, IDE, HNRNPM, DHFR, AHCYL1, CYTH2, UBE3C, PPM1J, SERPINB8, LTBP2, CDC27, TXNDC5, TEP1, SESTD1, RPL37, EFCAB11, GDAP1, CENPO, DESI2, ZWINT, NCOA7, NRP1, KRT222, NOTCH3, ILRUN, SPATS2L, GPR107, XPO5, PRUNE1, TGFBR2, NPC2, RASSF8, AKR1C1, SREK1, NDC1, SPPL3, CAND1, GLB1, PLS3, COTL1, PRKCSH, R3HDM1, BMP1, ZNF561, PCLAF, ITGA3, SAMM50, SLC12A2, ATP5F1E, MAN1A2, FTSJ3, PATL1, WWTR1, SERINC3, EMC1, SCFD1, PCDHAC1, C1orf216, PGD, HSPA4, ENTPD4, CPD, FAM53C, TMBIM6, NUDCD3, TTL, GLE1, ENAH, ITGA1, ITCH, NOL10, PSMA2, UBAP2, EPHA2, CYP4X1, LPXN, GGT1, EDEM2, CRIP1, HDGFL3, AUTS2, BCLAF1, TRAF2, DPYSL3, WRNIP1, SP100, LGR4, TBL2, ST3GAL2, STK40, CUL1, NUDT4, ZZZ3, ZCCHC17, DTNBP1, NUDT3, ARPC3, AGPS, PAK6, FSTL1, NADK, FILIP1L, RPN2, KRT17, SOX13, LUZP1, CRAMP1, NUP98, ERBB3, SNX4, VIM, GPR141, RNF7, TRRAP, MYO1E, MCM5, PLAU, SBNO2, SIAH2, KLHL5, NXPE3, RPL4, OAS2, IREB2, ATP5PF, NAP1L4, SERPINA1, H2BC12, MAGED1, BCAR3, POLA2, CASK, GBP3, RPS6KA3, RASL12, STK32B, FUBP3, ACO1, GAS1, KCNJ14, PRKD3, TEAD2, TRIM4, CBX1, CBX5, PARVA, SKAP2, CTSB, CLEC11A, EIF4B, OR6C70, TPBG, PLEKHA2, FITM1, LMCD1, AREL1, RAC2, JADE2, EIF4A1, NFE2L1, STRA6, SLC44A1, SMC5, MYLK, DNM2, RAP1A, HEG1, GRB10, PGAM1, ZNF622, GAPVD1, COL6A2, ATAD2, PRKAA1, CDYL, PTPN13, P4HB, EDC3, NID1, ZNF384, FMR1, RNF20, MSANTD3, GNA11, CORO1C, MACROH2A1, DTL, NIBAN2, ZNF45, NAMPT, LIPG, PLEKHG1, CCDC71L, RBMS1, CASP1, THSD7A, CCNB2, SRPX2, ATP6V1A, FUCA2, PLAT, PPP1R2, ZNF146, ZNF618, SERPINE1, NOLC1, ERP44, LYRM4, AKT2, LIMS1, VPS4B, BMS1, MARVELD1, C7orf25, RFC3, CYRIB, POLR1E, CLIC4, PABPC1, ST6GAL1, AP2B1, TRAPPC10, PPP2R5E, DNAJC21, GNG2, MRM2, SEC23A, PPIG, CCND3, SENP3, ANAPC7, RHOBTB3, AAR2, ESYT2, QPCT, FERMT2, KIF4A, PCDHA5, FHL3, RPL18A, WIPF1, KCTD10, SAMD9L, CSNK1G3, NMI, PCDHA9, SAMHD1, HOXA4, DIAPH1, ZSCAN25, P3H4, RFC1, LSG1, NCOR2, ERAP1, LRIG3, TRA2B, MTF2, HDAC1, MCU, PPM1F, SEC23IP, TRIM25, PYGL, NUP62, FBXO10, SH3GLB1, DAP, SOD3, NFIC, POFUT1, RPL5, PARVB, POGK, CHRNA10, UCHL3, STK38L, LANCL1, APEX2, PLOD1, PCDHB16, MLPH, ATP5F1B, PTBP3, NARS1, ARHGAP11A, LGALS9, MYO5B, ME3, SHMT2, RAD54L, ZCCHC7, MRPS27, APOL1, RFLNA, HS2ST1, DIABLO, RNASEH1, VPS26C, HSPA13, MFAP3, TMEM86B, CYB5R4, SENP2, CYFIP1, RHOG, VCL, ADAM10, S1PR3, LTB4R, MRPL48, PPARD, EIF3D, ANKRD13A, PCDHA3, STK24, CHN1, PDGFC, CBFB, ASAP2, BACE2, AP1M1, DCAF4, ARID1B, BAK1, TPTE, URB1, GSK3A, TOR1AIP2, ETS1, SAE1, ARHGEF2, RCN3, SNURF, YTHDF3, ZPR1, C12orf57, GAS7, SERPINB1, VGLL4, RPA2, CDC7, UBXN7, ARMC8, NFATC2IP, ANKH, MED18, ITGA6, TICAM2, CAMK4, BHLHE41, NUDT21, LRP11, PLAA, SV2A, UBE2O, PPFIBP1, RNF11, GBP7, FKBP1A, SLC15A4, RAB10, LPAR1, ATP6V0A2, MED27, PCDHA6, ABI2, RBM7, IPO7, SEMA3C, OLA1, SNRPD2, GIPC2, MCAM, EXOC4, GCLM, SP1, COPB2, DCAF11, SMCO4, PWP1, SEMA4C, TUG1, COL4A2, TUBB6, SPRING1, PES1, AASDHPPT, STK10, GMPS, UTP11, NCK1, CTDSP2, TENM4, BDKRB2, SIRPB2, ELOA, RAB31, CHGB, ZCCHC24, EXT2, UBE2Z, QDPR, NCDN, CCDC50, GPD2, DGKG, FBXW10B, VTA1, HSH2D, ANO6, ABHD2, GPAT4, DDX1, FBXO28, RAD51D, ZNF28, CCDC186, LOXL2, PRG2, NUP153, CEP41, KDM5C, PAK1, RPL24, HOXC6, XPOT, EFR3A, GCHFR, DOCK4, AMOTL1, LRRC8D, SS18, NECAP1, ENG, HSP90AA1, DSE, LTV1, CREB1, POU4F3, TAP1, RRBP1, SUSD4, GNL3L, KIAA0930, EIF4H, GABPB1, UBE2Q2, HOXC5, SLC29A1, ATP6AP2, STX7, PPP1CB, TFCP2, LSR, CPSF2, RRP1B, CIAO2A, GNA12, CDC42EP5, METAP2, DISC1, IGFBP6, TMEFF1, GNB1, RHBDL3, HMG20A, RRM2, SIPA1L3, RTF1, DIS3, COCH, GYG1, CD68, EIF1AX, STAG1, ZNF148, SLC25A46, RAB8B, TNC, TARS1, ACTR3, MTREX, FOXN3, CHRNA1, TMEM59, SPAG5, PRDX6, UBE2G1, HBS1L, MARK1, CAST, NAB1, COL5A1, LSM12, NFE2L3, RBBP4, CHURC1, FKBP11, SP140, HNRNPLL, GNAQ, PSEN1, NBL1, UBL4A, PCDHA13, FBXO7, C6orf89, RCL1, NAA30, GALNT2, FGFR1OP2, JPT1, AAGAB, DHDDS, MIS18BP1, OSBP, FAF2, ORC5, ATXN1, SLC16A1, GALNT7, MAP4K4, GLS, MYO5A, PSMD3, CNKSR3, DCUN1D1, TRIP13, DFFA, TNFRSF19, PCDHB8, PRKAR2A, CD44, SRP72, APOL2, TRAF3, STX1A, TSGA13, ITGB5, SF3A1, MSH6, NUB1, RAE1, MAPRE2, NNMT, PCDHA1, PPP6R1, CANT1, TFPI, ZNF480, TRIM32, ACBD3, POLR1B, TM9SF3, CTR9, RPL35A, PRKACB, LHFPL2, FBXO22, ENTR1, LYPLA2, BUD13, APOBEC3F, RBPMS, GMDS, ZNHIT6, FBN1, TSPAN6, APTX, RND3, BCAP29, GTF2E2, NSD1, SMTN, PPP2R5D, LBH, PTDSS1, TNFRSF1A, WAC, BNIP2, ARNT, INPP5K, CHCHD3, BTBD10, IGF2R, GOSR1, PUS1, PRRC1, SMURF1, CSNK1A1, C1orf21, PANK3, MAGEB1, GTPBP4, ASPH, PCDHA2, WDR26, NAV1, MYBL2, TXLNA, TRANK1, NCAPG2, MAPK1, GLI3, B4GALT5, TMEM245, ZNF462, BDKRB1, PHTF1, TRAFD1, WLS, SNX13, CLPX
Column: 41598_2021_83809_MOESM1_ESM.xlsx-Downregulated_genes-Genes_downregulated_in_the_3D_spheroid_migration_model
Caption: sample preparation and the approaches adopted for NGS are included in the Supplementary Methods **S1**  Supplementary Information 1

Paper: PMC7895940 (part 1 of 2)
